Source: Rummagene, which extracts columns of genes from supplementary tables. Genes are given as human symbols even where the study used another organism, and not in the table's order.

Genes (5): NPC1 SLC26A4 GJB2 PJVK OTOF
Column: ca9-85-874.nxml-Table_1-Etiology

Paper: PMC12755530
